Paper: PMC7955760
Source: Rummagene, which extracts columns of genes from supplementary tables. Genes are given as human symbols even where the study used another organism, and not in the table's order.

Column: jep-13-245.nxml--Target
Caption: In Table 3 we summarized an ongoing clinical trial with belamaf and in **Table 4**  Ongoing Trials with Antibody–Drug ConjugatesBCMACD38CD74CD46SLAMF7
Genes (5): CD38, CD46, CD74, SLAMF7, TNFRSF17
